Paper: PMC4992165
Source: Rummagene, which extracts columns of genes from supplementary tables. Genes are given as human symbols even where the study used another organism, and not in the table's order.

Column: ncomms12429.nxml--Transcription_regulator
Caption: (Ingenuity Pathway Analysis)) revealed induction of p53 signalling as the most significantly enriched pathway (**Table 1**)  Upstream regulator analysis of circANRIL-correlated transcripts in PBMC of the LIFE Heart Study (n=2,280)TP53E2F1STAT5AIRF8STAT1SMARCA4ELF4
Genes (7): E2F1, ELF4, IRF8, SMARCA4, STAT1, STAT5A, TP53
